Source: Rummagene, which extracts columns of genes from supplementary tables. Genes are given as human symbols even where the study used another organism, and not in the table's order.

Genes (7): DDC, IKZF1, CDKN2B, PIP4K2A, HLA-DQB1, FIGNL1, CDKN2A
Column: v1.xml-Table_1-Gene_ID

Paper: PMC5626662
